Gene lists read by software from the paper's tables and supplementary files (Rummagene). Names were converted to human gene symbols, whatever the organism studied; row order is not kept.

Genes (6): GSTA1 GSTM1 GSTP1 HMOX1 NQO1 TXNRD1
Column: fgene-03-00007.nxml--Enzyme_reducing_agent
Caption: The induction of NQO**1**  Summary of human clinical evidence for induction of ARE-mediated enzymes by sulforaphane/ITCNQO1HMOX1GSTM1GSTP1TXNRD1AldoketoreductasesGCLC modifier subunitGSTA1

Paper: PMC3264924
